Paper: PMC4662478
Gene lists read by software from the paper's tables and supplementary files (Rummagene). Names were converted to human gene symbols, whatever the organism studied; row order is not kept.

Column: oncotarget-06-19102-s002.xls-Table_S3-Unnamed_1
Caption: genes (1,888 up-regulated and 1,760 down-regulated upon anti-IgM stimulation) were identified (Figure S3A and **Table S1**)
Genes (2110): TUBB, BCAR3, CSGALNACT2, ALAS1, KLHDC2, SLC34A1, NMRK1, CDC42SE1, IRAK4, DEMA1, TMEM107, TFDP2, MTHFR, DIS3, NOP9, DENND6A, CCT8, CRACR2A, PKN2, LMAN1, XKR6, CSNK1E, PYCR1, SPOCK2, EIF3C, ANKRD49, LILRB5, PATZ1, CNOT1, UCHL1, IL7, GTPBP4, PSMB1, PTGS1, CAP1, SURF6, MDFIC, SPRED2, FNDC3B, TEX2, MRPS28, ATOSA, LENG8, METAP1D, ICA1, LARP1, TTN, MRPL13, CRISP2, NARS1, PSMC2, ELMO2, STOML2, CYBB, TNFRSF18, CDKN2D, SIK1, CDC42SE2, PTH2, ACACA, CLIC4, SLC32A1, RPS3, CENPN, MB21D2, ZBTB7C, SPCS3, TOMM40L, CAMK1D, RAPGEF5, MTIF3, TRPS1, RBM19, PAQR8, RABGGTB, PPP3CC, ZC3H6, CALM3, ECPAS, ANKRA2, FRG1, DCUN1D5, ATP5MK, DLD, CASK, ZNF236, LMO7, RUBCN, IRF4, CA3, DOK3, ACOT4, SOBP, FZD6, OXSR1, LDHA, RAB27A, PARVB, SLC38A5, LARP4, KMT2A, CCL3, ATE1, DPEP2, HYOU1, FBRSL1, CD180, RRM2B, SEH1L, IARS1, UBAP2L, CCT5, C16orf86, C9orf43, ZNF346, CFAP119, UBFD1, ANAPC1, DBI, NUP93, ACSM3, PITPNA, BACC1, DDX49, POLR3H, RGS2, TENT5A, LONRF3, TTC21A, C19orf18, FUZ, CIMIP2C, NCF2, RPE, NT5DC2, PREPL, CPN2, ASB7, CCT3, SETD6, SEPTIN11, HEATR1, CSTF2, IFI30, SPSB3, TMED10, EGR2, BRD1, GTF2I, UBTD1, CCDC191, TEC, SERPINE2, HSD17B6, SLC23A1, TTC32, RNF213, ICA1L, HAMP, ABHD15, ANAPC15, AGRN, ATG9B, DEFA3, BASP1, CCND1, POM121, FAM76B, DTNBP1, APOOL, CYP51A1, CBX5, RYR1, HLA-DQB1, TTLL11, FUBP1, CDKN2A, RASGRP2, SLC25A19, CD82, RSRP1, PGM2, SLC1A4, GFI1, IFT80, SLC25A5, CAPRIN2, AK9, LAMC1, TPCN1, IFNGR2, UXS1, IRAK1, NUP58, ARGLU1, GK, OSBPL10, SLC6A6, SLC16A7, NOPCHAP1, C11orf21, POLR3B, NOB1, TAF4B, KDM4C, CAND1, ELK3, COPS7A, FH, AFAP1L2, ICMT, HSP90AB1, RBBP6, E2F6, PHPT1, NOSIP, SYNRG, RPL22L1, EPC1, LRRIQ3, ALDH1B1, NR3C2, GPR155, IL40, CD3G, GUF1, SLC25A25, DHDDS, UBQLN1, RASSF1, TXN, PTBP3, HSPE1, NARS2, ARHGEF12, ZNF101, CD24, GTF2IRD2B, MTURN, POU2F1, HLA-DRB3, SPEM1, EID3, NUFIP1, PINX1, RCC1, TPM3, AKAP12, TAF7, PRMT5, TMEM97, ANKAR, ZSCAN18, KDM6A, GDAP1, TMC8, EIF2B2, RGS10, SLC12A3, NT5C2, DUSP3, PLA2G4C, R3HDM2, SIMC1, CBLB, ACTB, FAAH2, RIOX2, FAM117B, MAPK4, NENF, ARHGEF10L, TUBB6, POLR3GL, ARLN, PRKCE, PANK2, DPH6, HDAC4, MCOLN1, RBM6, MAPKAPK3, PTPN9, SLC16A4, PVRIG, GIT1, DUT, CD302, SRC, IER5, STRN, ATP1A3, SLC39A14, LCOR, WDR5B, FAR1, CDC6, IDE, MTFP1, SLC35E2B, ABCC4, PSMC4, MSL3, TCTN1, SCD, PPAN, TUBB2A, BID, DCTPP1, YY1, C17orf67, ZBED5, TMCC1, ADCY3, TUG1, ACSL1, CEP19, TCF3, EXT1, HEG1, CTNNA1, PSMD2, FBXL20, CPNE2, CRBN, EDEM1, ADAM11, ZBTB34, PRAC1, ETNK1, TMEM185B, PSME3, PDE7B, TAPT1, BTBD9, PDE4B, HYCC1, SPON2, PBXIP1, PIWIL2, PNPLA8, CDK5RAP2, KCTD21, DNMT3A, BMP8B, ZMYND15, NR4A3, PTX3, PSMA1, PRSS2, KCTD18, PDP2, MRRF, IL18BP, PDSS1, UNKL, MINDY2, GRAMD2B, CARF, HOXB3, CD96, TRIM10, DCAF13, VEGFB, ANKH, ZNF862, MATCAP1, PFN1, CRYGS, ATP6V0A2, RNF41, PNOC, TMEM150A, TMEM50B, IL4I1, RHEB, LPIN2, PLEKHG1, EGR3, MUC20, JDP2, DCAF17, DTD1, DBT, AQP7, RSL24D1, NOL6, PNISR, PAK1IP1, PPBP, KLRG1, C12orf42, EPRS1, HNRNPA3, CD151, RABL2A, CEACAM8, TPTE, C6orf120, RAP1A, SPTLC1, PTGR1, BCOR, EIF3I, USP6, UBIAD1, KLF2, GLCCI1, FAM111A, AMIGO1, DOCK4, NFIA, URB2, ZCCHC10, USP22, PPME1, ISG15, YTHDC1, KLHDC10, CUL3, ZNF721, MROH6, LSS, SNX9, LARS1, ABCC8, GALR2, EEA1, COXFA4, RUNX1, KANSL1L, ZFP36L1, SFXN1, NUDT4, TOMM34, CEP95, HLA-DRB4, BCR, SLC43A2, GNPDA1, LPIN1, ACY1, FOXRED2, LRRC41, PDCD11, CDKL5, ZBP1, PCDH9, TMEM123, PDE4C, TRPM3, KIF27, ZYX, HLA-DRB5, HSF5, TGOLN2, UGDH, RGS1, CXCR4, PEX10, SEL1L, COA1, GSE1, SLC2A1, TNKS, FBXO6, CST7, GSDME, BACH1, UTP25, DPP3, ARPC2, CASD1, GYS1, LOC728392, RRAD, DHCR7, EIF2S2, DUSP5, GRAMD1C, KRI1, GAN, TP53INP1, SMIM7, DNPH1, SLC39A9, CA13, TRAPPC10, TRIM2, LHPP, ADAM15, HACL2, RCN1, DPEP3, NOLC1, LY9, ANKEF1, ZDHHC21, DPY19L1, CENPU, MKLN1, NAP1L5, C1orf159, GOT2, C2orf15, TRIM7, SRPRA, ALG10B, TMEM167A, VEGFA, ORMDL1, TNFAIP3, HOXB2, GAPDH, YPEL1, TNF, PF4, MSTO1, NOL4L, NME1, UBE2Z, TWSG1, HSPBAP1, F5, ATF5, S100A8, COL4A4, TMEM126A, WASHC4, PPP3R1, GFPT1, ARHGEF18, ZNF35, MARF1, SLC48A1, URB1, SREBF2, CYP4V2, SPIN3, DTX3L, PTAR1, GALNT11, YIPF2, UTP11, TBC1D12, RNASET2, PTGER4, AKAP19, HSP90AA1, GPRASP1, TOLLIP, PLPP5, HSP90B1, CHMP7, HSH2D, HLA-DPA1, MIMS2, SDR42E1, VCPIP1, ARL8B, CHEK1, MCCC2, SMYD5, OASL, APOL1, IFRD2, ABHD5, TARS3, STK38, FAM114A1, ARSB, METAP2, PRR5, HK2, RRP12, KLHL14, ZNF91, MPHOSPH8, APPBP2, OCM2, ARL1, MBTPS2, GOT1, EZH2, USP44, PRKCB, PEA15, BCAT1, TIA1, RNF13, VPREB3, CCDC146, SLC25A40, TRIM50, NOC2L, PHLDA1, RBM47, IGSF22, ZNF14, ATIC, IL2RB, OXCT2, MYO5A, SLC31A1, CTSC, CCDC24, NAT10, P4HB, QPCT, RESF1, RAB8B, SDC3, CPNE8, HDAC10, GNB5, RPS26, LCN2, IGIP, DNAJC18, FAM117A, SYK, BLVRA, GPR19, MAFG, MSL2, OGG1, SNRK, DCK, ARHGAP4, PDIA4, CEP152, SCAPER, SCFD2, POU2AF1, CRAMP1, CCL4, TMOD3, SLC25A43, FERMT3, DESI2, LYN, STARD4, ABAT, TRAPPC2L, TAFA2, MAP2, CENPM, MIS18BP1, GABRA3, KIF1C, TP53I11, NDC80, NAMPT, CCDC121, GNG5, NAB2, JMJD7-PLA2G4B, KCNK6, CLC, C8orf33, PPIG, GNL2, ING5, LRRC56, LRWD1, GDF7, ARL4C, DHFR, ZNF711, MEX3C, LAX1, DHRS7B, BCL3, RXRA, ZCCHC12, HSD3B7, PDIA6, USP15, HERPUD1, ZMIZ1, HK1, B3GALT4, LETM1, CRLF3, RAC3, GPD1, ST14, NRIP1, B3GNT2, GLA, HSPA5, SLAMF8, JAZF1, TNIP1, OCEL1, KCNQ5, NCF1, GGCT, SCCPDH, SLC6A16, NPHP3, CD55, RUVBL2, SC5D, ZNF33A, PANK3, ERP27, PIP4K2B, FBXO22, OVGP1, TMEM268, COPZ2, LFNG, SLC3A2, RRS1, UTP4, STEAP3, OAS3, IFT88, BTN2A2, CERS6, PON2, ODC1, CHPT1, IRAG2, CEP44, GSR, VAMP4, DAPP1, PDPR, UBE2E2, IL11RA, SYNCRIP, RAB9B, NMT1, SURF4, EPDR1, HEXB, UST, PRXL2B, SPINT1, TLCD4, E2F5, TPM4, TMEM248, CCNT2, SMURF2, PPT1, ELL3, FKBP1A, AFF3, CXCR5, SLC12A2, STAP2, SAT1, XRRA1, ADRM1, EIF5B, CDC42, PPP1R15A, TSR1, SMCHD1, ENTPD4, MPZL1, METTL1, CNOT9, SP110, ACOT9, FAM53B, RBM28, MKRN1, ZNF322, SLC5A6, VCP, CHST12, IFNLR1, TARS1, MARVELD2, HSPA8, PMM2, AGPAT3, ARL11, PPIP5K1, SF3B1, TNFRSF8, LTB, SYCE1L, ATP1B3, MICU1, NSMAF, SH3TC1, CBY1, YPEL3, TPP1, ANKRD28, CD83, ATP6V1G3, NAF1, CREBRF, ZNF688, NBEA, MT2A, TCEA2, AMY1C, GPR18, FRAT2, TMEM53, CPNE3, PLAG1, ATM, CNR1, CHD7, PCMTD2, FBXW2, ASIP, SEC23B, RGP1, MEGF9, HOMER2, PROSER3, TRAF5, DUSP7, PLTP, STIMATE, PSMD3, CEP120, KIAA1958, ABRACL, MTERF2, RANBP1, TOMM7, IL1RAP, KRCC1, PHF20, HM13, TMSB4X, TMEM42, CAPS2, KCNC4, ADIPOR2, TRAF7, WDFY2, ETHE1, AGPS, HAUS8, CCDC47, SRM, CLCNKA, VTI1A, SLC25A22, FCER1A, XRN1, RHOC, PDLIM7, SNX5, NPM3, QTGAL, SP1, LRRC59, CEACAM20, CREBZF, PDIA5, LRP8, PRELID1, KLHL27, BRWD1, THRAP3, BTN3A2, KLF3, GPATCH2L, SNRPG, FNBP4, SLC35B1, RRP1, CISH, PLEKHA1, TMEM80, IPO4, HBQ1, DDAH2, XPOT, CRYZL1, CCNL2, CAV1, KRTAP10-10, EFHC1, PGLS, ENTPD7, SELL, CCNDBP1, LNPK, GH1, FBXO31, C17orf100, LAP3, TPM2, MKNK2, WSB2, MAP4, CDC42BPG, UPB1, PCNX2, KDM7A, BSG, SMARCC2, ZHX3, CTSF, SUSD3, RIPOR1, ARIH2, NAA16, XPR1, CENATAC, SND1, ZBTB20, UCK2, NDFIP1, PCGF1, GAR1, RAD18, MCTP2, MPPE1, YWHAE, NUFIP2, TDRKH, SKIL, SELENOI, LIN7C, CCDC28A, TMEM217, TUBA1C, CUL5, DHTKD1, DUSP2, SCAI, TRIB3, PSMB7, BEND3, RABGGTA, DDX21, NEMP1, ABCF2, ZNF92, GPT2, ATP8B2, STARD10, CD3D, AKAP9, SLC25A3, ALG3, NACC1, PRG2, COL9A3, HMGB2, CDK19, SLC60A2, SESN3, RNASEL, HLA-DQA2, TGFBR1, SIN3B, ADRB2, CD59, ITPR1, RASD1, BUB1, SLC35E3, LILRA4, SNRPE, CYP1A2, ZNF135, RPP40, DDR1, MTFR1, LILRB2, SSPN, IFT74, AKR1A1, AIFM2, GTF2IRD2, ADCY7, MAN1A2, ARSG, NDUFA10, C11orf58, TMPRSS13, KLF4, LINS1, MT1E, EFCAB14, OSGIN1, CORO1C, PRR11, TFDP3, THEMIS2, CHST15, SIRT1, SERPINB8, HIP1, ANGEL2, CLASRP, ALOX5, ZNF280D, TKT, CD58, POTEE, PSMD14, ZDHHC23, RHOXF1, EBNA1BP2, MEIG1, SLC35F2, MIOS, SP100, SAMD8, HAVCR2, LDLRAD4, HLA-DOA, ATOX1, GLCE, STK17A, HGSNAT, RAPGEF3, CHST10, KDF1, PTPRG, ORC6, JADE1, NAPG, TIMM8A, PGPEP1, RAB11FIP2, COX17, ERO1B, ZNF70, ACOT7, PCCB, KLRC4, PNMA5, MRPL15, ATG5, SNURF, PKHD1L1, BZW1, PPT2, CYP1B1, EIF4A1, PHACTR1, TNRC6B, KCNG4, MAP4K3, HSD17B12, PPA1, CCT6A, YJU2B, SLC12A8, FAM174C, RHOH, CLDN12, AOAH, LRRC28, PPP1R3E, ZCCHC18, SLC7A5, HLA-DRB1, NIN, MXI1, G6PD, STX6, IMPACT, ZNF177, ARHGAP24, ESD, SYNE2, RUVBL1, PYGM, GSTA4, EHD1, RCSD1, TEPSIN, UPF3A, GNG11, AEBP1, DEPDC5, CCDC34, PLEKHA7, C19orf38, CD22, EHD4, IL2RA, SQSTM1, H4C13, USP7, SCLY, NMT2, PRDM2, RNFT2, ADAM8, MRPL50, CLPB, SELENOH, ARPC5L, CHD9, DHCR24, VMA21, PRMT2IP, CLK4, ATP6V1C2, CAMP, SYT11, GLIPR1, ADPRM, ZNF549, SUSD1, PLAC8, CLK1, SEPHS1, CDKN1A, PLXND1, FASTKD2, GKAP1, MTHFD1, RAB20, PMAIP1, TUBD1, IFT22, LCE1C, TTL, XIAP, SLC23A2, OMA1, BTN3A1, UCHL5, TMEM70, CDC25B, IMPDH1, B4GALT1, ATG12, HMGCR, TCP1, RILPL1, MASTL, ELP2, MRPS23, ACSL4, MAK16, WDR41, CHD6, TNNI2, SYNGR3, FGD3, COPRS, FAM111B, TCL1B, MGARP, NOP53, BZW2, PEAK1, EIF4G1, TNFRSF17, PSMA6, NR1D2, KLHDC9, ARF3, KIF21A, STAP1, EP400, ATG7, PIGW, NEU1, TRIM52, B3GALNT2, SH2D5, GYPC, ZFP69B, RAB38, GRK5, KPNA4, AURKA, HNRNPA1, SHMT2, CD274, MCFD2, B4GALT5, CEP295, ZFP36L2, BPNT2, PHF19, HSPBP1, NFKB2, C1orf216, AMN1, WDR1, KCNAB2, KLK5, ISOC2, ANKRD46, CENPW, POLR1B, SLC7A6, POP1, KMO, PAIP2B, MRNIP, CCM2, KIAA0040, MCM8, EEF1A1, WDR36, FAM78A, CDC40, USP47, SIDT1, CANX, CXXC5, ZSCAN2, PSMB5, USP12, IL12RB1, EIF3F, ATL3, SLC27A4, AGBL2, SGPP2, WDR5, PAICS, PSMD12, DIP2B, RPS6KA2, ZNF148, SLC43A1, MFSD2A, NME3, MTHFD1L, SGPL1, EIF6, CDK5R1, ASCC3, TLE5, FXR1, CHCHD7, MTMR14, UBE2I, PRRC1, LILRB4, TBC1D7, SDAD1, SRP68, TFR2, FOXO1, ANXA2R, YKT6, SKI, B3GALNT1, ADAM19, RENBP, TM9SF4, COX7B, PSMA2, FYB1, EEFSEC, SUB1, SLC35B2, FCGRT, MYO19, PLEK, TANGO6, AIMP2, PGK1, SPNS2, ACTG1, VARS1, LYAR, CAPN15, PRKCD, USP5, DIDO1, CBS, TRIM38, TOP6BL, KLF8, MYO1E, TAF9, SNX13, EARS2, ZNF10, RBM4, GNG7, GFM1, RIPOR2, PHF20L1, ADAMTS6, GBA1, MRPL3, CCDC71, DESI1, CABP4, ZNF506, GALNT1, VPS13C, ATP13A3, HIRA, KLHDC1, C1QBP, SLA, CLMB, LIG3, PKM, ITGAX, NPEPL1, BICD2, STAT5A, LGALS3, TMEM208, RAB37, PFAS, PPIA, ZNF160, CS, MYBL2, CDC14B, ISG20, LRRC32, COA7, GLUL, ZNF540, NPM1, FYRD1, GNPTAB, VEZF1, SNRNP70, BBX, RPLP0, HSD17B11, GAB1, POTEM, ANKRD40, NOL10, TMTC3, SMIM13, RRP15, TXNRD1, STOM, SEC61G, STXBP2, SGSM1, GCM1, EVL, POGLUT3, ZFP14, CLEC2B, NBEAL1, CCT4, GAB3, DIP2C, DDI2, S100A9, CAVIN1, DNAJC11, NPRL3, RGPD5, SSR3, TSEN15, G6PC3, IKZF3, SELENOW, CREM, MTHFD2, AUTS2, CCRL2, SEC31B, BACH2, MECR, PANX1, TCFL5, SH3BP2, WDR4, SELENOM, SNN, SLAMF7, ZFAND6, UIMC1, NLRP4, JMJD1C, CSRP1, GALE, APOL2, RCBTB1, KANK2, BLMH, FAM217B, PABPC4, TNFRSF10B, REEP3, LEAP2, WFDC5, NFYA, VAC14, CARS2, TRIP6, SLC1A5, BOLA3, NQO1, SDC1, WNT16, IFT57, GUCY2C, SLC17A9, LSM11, PLEKHG2, G3BP1, DAPK2, GGA2, HLA-DRA, SEC24D, GIMAP7, ADPRH, DDIT3, POLR1F, CYP2U1, SPIN2B, ADGRL1, NRAS, NFKBIE, TYMS, LUC7L3, PSMA3, DUSP4, MTAP, ZNF577, SSBP4, TTYH3, TCEAL1, CD19, SLC2A11, PI4K2A, LRRC37A3, TP53, ODAD2, INPP4A, ATP5MC1, GART, DENND10, NDUFAB1, NAIP, CTBP2, ERG28, C6orf89, GNAS, RNF141, CLN6, NHP2, SLC37A2, ARHGDIA, CYB5R3, SPIRE1, PPIF, OSER1, NKTR, NUP188, RALGPS1, NIBAN3, AVL9, TOP1MT, RHPN1, ZNF554, TIMP1, TRMT10B, FKBP4, FDFT1, SLC2A8, PDK4, LST1, SOAT1, AP2B1, TMEM71, SLC35G5, RMDN2, SOWAHD, PSMA4, EFHD2, EFHB, DNAJC30, AHCYL2, EDC3, ARAP2, AQP3, ATP6V1F, ATP6V1C1, PPIAL4A, WTAP, FANCA, ZKSCAN1, IFNAR2, SNRPF, AGMAT, ZC3HAV1L, BIRC3, TBC1D10C, CD79B, EMG1, RTN4R, RABL3, ASB1, GRAP, FASTKD4, HSPD1, RBMX, ASTN2, NABP1, CCDC86, SSBP3, VKORC1L1, BTBD7, PNRC1, ZC2HC1A, FBXW8, BCL2L11, MTCH2, GIMAP4, PPP2R3B, APOL4, IL2RG, CAPS, HMGA1, ADHFE1, SAR1A, PTPRC, SGTB, PITPNB, MT1H, SPIN4, FUT4, DARS2, BCAS4, NSUN4, GSAP, PLEKHM3, ELOA, SYNGR2, VIM, NF2, RAB11FIP4, ARHGAP18, SLC39A6, STIP1, YARS1, GEM, ACKR3, TMEM143, SNX10, EEF1D, TSPYL4, SOCS4, SNRPD1, MAPRE1, NETO2, MRPL47, IBA57, RHOBTB2, SRSF8, COX19, SACS, CD1D, BTRC, CREB1, THEM4, OFD1, MSMO1, MRPL4, SAMD9, TPCN2, COX5A, FBXL8, NOP16, S100A12, ELFN2, BOP1, RNF185, RMND1, STX11, PURB, SLC43A3, ACTBL2, E2F3, NLN, LRATD1, RPL27A, GLMP, UAP1L1, ASB3, TMX4, SLC41A2, ID1, BAG3, UBTF, SRGN, LGALSL, RBM17, MAMDC4, BCKDK, ZNF681, DPH2, GNB1, CEP126, CIRBP, GNA13, ZFP90, MCTS1, BBS2, HOMER1, SCPEP1, DDX17, SFXN4, LILRB3, PSMC1, TCL1A, ATP1A4, HIVEP2, MAU2, MOV10, LYRM9, DDX18, CUX1, LTF, CLTC, SMN1, ACOT2, NDFIP2, PON3, ATP11B, ARMC6, ATP5F1B, DUSP16, USP53, ZNF396, MACIR, CRIP3, SLC38A10, ZMAT1, ADAM17, SELP, LCE1A, PUS7, PPIE, ZNF585B, CORO6, VWA8, DYRK2, SAMHD1, DGKD, MBTD1, NCLN, ELF2, MORC3, CHMP1B, GPR137B, ANXA5, ORAI2, KCNQ1, CCNB2, HNRNPA1L2, KEAP1, RCAN1, SRBD1, ENTPD1, GPR171, EML4, TMEM138, GM2A, WAC, USP18, SLC18B1, SNTB1, BYSL, TASOR, ADSL, ABHD1, ABCA1, WDR19, TCEANC, TRMT1, BLM, GBGT1, C2orf76, S100A11, ZNF302, PSMA5, MARVELD1, CEP85L, UHRF1, USPL1, TNFSF13B, SAMSN1, CENPV, COMTD1, TOMM40, C2orf68, ZNF493, RPGR, CPM, BBS4, NHLRC2, NHLRC3, MYBBP1A, SEMA7A, CHST7, HMGCS1, RICTOR, NOP10, MTMR12, GARRE1, EID2B, CHML, ALG10, RPS6KA5, EGR1, FZD5, WARS1, MAGEF1, MARCHF1, LMNB2, CLMN, L3HYPDH, ZNF480, MFSD1, SSR1, RFT1, CLN3, PAM16, COL5A2, OLA1, CPNE5, SQLE, ATPSCKMT, CCND2, HSPA9, ABTB2, KAT6A, NUDCD1, TIMM13, CDC14C, FAM161A, ZC3H11A, EDARADD, MMAB, DNAJB5, PDGFA, FBXO15, KPNA1, PTPN6, COPG2, ADD3, MPV17, PUM3, TRAF1, COG8, TRMT44, JRK, SERBP1, SSH2, ADARB1, IFIH1, CCDC30, DDIT4, PLAAT4, BBS10, USP48, PIGR, PABPC1L, ZDHHC16, SLC7A1, TARDBP, CYBRD1, MYOM1, CD276, SLC16A1, ING4, NOL3, USP34, PLXNC1, PRC1, GFER, AKT3, ISY1, MVK, TRMT6, BANF1, CASP8, FCN1, CHAC2, SMS, GPATCH2, THBS1, FBXO9, STMN3, PDE12, GPATCH4, PAPOLG, IMPDH2, ATXN7L1, N4BP2L2, KCNG1, NCR3, TCEANC2, GOLT1B, SRSF5, ERGIC1, SMURF1, STK39, EIF2S1, GNS, MIMS1, XPO5, SGK3, PLGRKT, PCK2, SAV1, RPRD1A, GRSF1, PYHIN1, RPF2, CAD, PNPO, DUSP10, STT3A, ACTR3, COL4A2, GATAD1, SLC25A28, GLIS3, CAPNS2, MYC, NANS, VN1R1, LAMTOR3, DCLRE1C, FTSJ1, SERF2, RRP9, RAD21, KLRC2, C9orf72, STX16, APOL3, BLVRB, HMCES, CA5A, GRAMD4, MRPL24, GSPT1, KLK2, ZNF107, ENDOD1, DNAAF11, ARID5B, ERLIN2, UNC5CL, CCT2, LRRC42, INTS13, ASB13, RHBDD1, LONRF1, CAMTA2, PTPN11, ACOX3, ADAP2, ZNF446, CEACAM21, RTN3, KIF3B, FDPS, ICAM1, POMP, PPP2R1B, ATP2A2, PLGLB1, SNX2, MRPS15, DNAJB2, CLEC4C, MTMR1, LCP1, C5, NOMO1, SENP2, TMCC3, FAM20B, DND1, SLC25A15, NIPBL, KIF9, MED26, ANK1, BEGAIN, YBX1, LRRC34, SLFN11, CEP170B, GPHN, FBXO21, ATP6V1B2, FLT1, HELZ2, GNL3, SHISA5, ACAT1, FABP5, ZNF264, IGF1R, KLHL29, SLC30A1, ARL17A, MLF2, SLX9, DRAM2, ANKZF1, PAFAH1B3, PSMB2, SCRN3, KLHL18, FGR, COL18A1, LPA, PACC1, TMEM214, PEMT, ERAP2, GNG2, SLC12A6, SYNJ2, ITGB1, AFG3L2, PKIA, ZNF266, MCUB, NSDHL, ZNF253, TRMT61A, ASCC1, COL24A1, PTGR3, PHF10, TBL3, ZC4H2, RPL23, RPL36A, LONP2, LRP5, GRPEL2, HSPB1, VDAC1, RFX7, POLM, EYA3, SEPTIN9, IL27RA, PPM1K, MAPK6, TRABD, PSMD1, SNX8, LUC7L, TYMP, TFAM, TSPAN17, MT1X, CEP43, GNAI3, AGK, ADAT2, KIF2C, KLF13, PPP3CA, UTP15, PRDX1, ERAL1, ABHD12, OAS2, SUV39H2, IL21R, PSIP1, HIVEP3, POTEF, ARMC9, WDR12, ABCE1, GXYLT1, WDFY4, ERP44, ATG16L2, NDUFAF2, NMD3, FAM107B, CACUL1, NLE1, SATB1, SRXN1, VNN2, ZNF587, CYREN, SYTL2, OGFOD1, GLYATL1, LDHB, HDLBP, FABP3, CNN3, NEK6, CDK4, HRK, SLC39A1, RAN, NFE2L1, ONECUT1, ATP5MC3, KCNH2, CAPN3, PREX1, CIITA, PLIN5, ZNF83, F11R, CASP3, DENND5B, KLRF1, ATP6V0A1, USP14, MEF2D, STK4, POLR2D, NUB1, UBXN7, SEPTIN14, RAB7A, YPEL5, CFAP44, ACTR1A, LYRM4, RASL10A, GRB7, UBE2K, ATP6V1G2, ESYT2, KNL1, UBC, MIA, ZCWPW1, TBCC, BPTF, MX1, GLYCTK, FAM228A, ESPL1, CALHM6, BCL2L1, RNH1, TPX2, FDXACB1, NOP2, TMEM243, CHD2, COX6A1, SEC61B, NIPA1, DLL3, MBNL3, PRIMPOL, N4BP2L1, GPSM1, RAB40AL, CCDC134, SPAG9, PNN, KIZ, PNKP, ARVCF, AK1, PRKAR1B, SH3BP5, C1orf162, MMP14, CCDC112, CTSA, WDR3, TIMELESS, PLOD1, AARS1, LANCL1, HINT3, SUCLA2, LYZ, KLK1, DPP9, SLC39A8, ACTN4, TRMT2A, PIM3, S1PR4, PGM2L1, ACAT2, ZNF546, CEP135, OLFML2A, TMEM116, NFKB1, SLC29A1, QRSL1, RWDD3

Column: oncotarget-06-19102-s006.xls-TableS2-Table_S5_miR-132_targets_retrived_by_the_different_database
Caption: miR-132 target genes from five different databases (i.e. miRDB, TargetScan, microRNA, GSEA and DIANA-Lab; **Table S5**)
Genes (897): SOCS2, MAOA, DHX57, YAP1, MPHOSPH9, MED9, CGGBP1, MELK, SRP72, FAM13C, SLC2A1, PTBP3, FAM8A1, PHF20L1, RNF6, TRNAU1AP, NUP153, EXOC5, USH2A, PRR15L, PABPC1L2A, EPM2AIP1, ZNF451, MTMR1, PURB, H2AZ1, TRIB1, WDR93, PLA2G12A, MRPL43, NDUFA5, DENND4A, DDX4, ARID1A, NFYA, TRIM36, SNX30, SOD2, HSBP1, BNIP2, HDAC9, FCRL4, SEMA4A, LRRC10, MSRB3, MTPN, ARNT, PRICKLE2, FAM184A, COL11A1, ELOVL2, GXYLT2, PIK3AP1, TMEM43, FGF22, EFCAB9, PAG1, HAS2, PLSCR1, ETFBKMT, ERLEC1, FBXO28, SV2A, TFDP1, SYN2, FAM199X, DPYSL3, SETD5, BRD10, PRR5L, SDF2, TM4SF20, KIAA0586, ELFN2, PDE5A, RALYL, LONRF2, HIRA, CBX1, CR2, LSM11, SEPSECS, JOSD1, CD55, WDR7, MUC20, MPEG1, NET1, SEMA4G, MX2, NBN, MRM2, ZNF615, FAM81A, GPD2, KCNJ18, SURF6, SRSF8, DYNLL2, UNC5CL, PPP2R5E, S100A1, NAB1, EIF4A2, AASDHPPT, KAT8, KCNQ3, SOSTDC1, PHF12, PIGK, SREBF1, TADA2B, EOGT, MEX3B, SLC35F1, SLC6A1, PPM1K, AGTPBP1, SLC6A2, TMEM51, GMFB, CCR5, TCF15, CMTM3, ENTPD1, DYRK2, NOXRED1, PTS, KMT5B, CNOT2, FAM167A, PPP2R5C, NAP1L1, LOXL1, FABP2, AKIRIN1, NUDCD3, PAPOLA, TRIM40, EFHC2, ANKRD28, CNIH1, DAZAP2, LRRTM4, ACAD11, ERICH5, MYO18B, RMI1, CRNKL1, JADE1, POGZ, FUT1, IMPG1, ARHGAP29, ZNF229, FBXL20, ADH1C, MMP8, OSBPL8, ZNF696, PRRT2, EBPL, CD59, NAT10, CDC40, LRRN1, PLXDC1, PANX1, PRKAG2, SLC30A6, NFAT5, FUBP3, INSIG1, EP300, LRRFIP1, GNL3L, CCNA2, MAP3K20, GDA, ACTR2, SMAD5, TRIM23, GRSF1, HEY1, SPIN4, RNF125, APAF1, VIT, B4GALT6, WDR5B, ZNF148, ORC4, ABHD13, FAT3, CELF2, ACSL4, LRRC2, HACD3, DEPDC7, TMEM64, IER3IP1, ZXDC, ZNG1F, NR1D2, ALKAL1, KRT6C, MIA3, PDCL3, SNX7, PRKD3, FZD6, DEDD, TNFRSF17, ASB1, KCNJ2, RAI1, EGR1, RTEL1, SGK3, TAF4B, ETNK1, LRRTM2, AHCY, KTN1, TSHZ2, SRGAP2, GPAM, DDO, KRAS, IL1A, KBTBD3, CCDC169, CD300LF, RABGAP1L, ZNF652, IVNS1ABP, CELSR3, STXBP1, GPHRA, FAM133A, PKD1L1, SLC7A1, ZNF644, SV2B, NDUFB10, TIA1, SAMSN1, ALG10B, NLN, POLK, ADAMTS18, SLBP, OAS2, SS18, ZSWIM6, CACUL1, SCAMP1, PRP4K, TENT4B, ESYT2, CYP26A1, MEF2A, EEF1AKMT2, MEX3C, NR4A2, ZNF678, INTS8, MUC13, BLCAP, FBXW2, ZNG1A, GUCY1A1, LARGE1, STAU1, FEM1C, EFR3B, FAT4, CILK1, ANKRD34C, IGSF11, H3-5, MIS12, PSMA5, TUSC2, APOBEC3C, RFXAP, ZYG11A, ARID4B, CLMN, ZNF287, TGFBI, ZNF264, PIK3R1, GSTCD, ARL14EP, CASP7, CCDC73, NOVA1, ACVR2B, RTF1, H2AC11, PIGY, ZNF507, SPATA13, LIN28B, USP9X, SLC30A4, ZNF516, BTBD7, SOX6, SLC25A20, GLIPR1, EPB41L4A, SYT15, ZNF746, EID2B, RNASEH2B, ABCG1, TMEM50B, CPAP, LAIR1, CNTNAP3, PLEKHG1, UGT2A3, ZBTB14, STON1, BLOC1S4, NPAS4, PTGS2, RPP14, CYP20A1, TC2N, ALK, PPP2CB, SOX4, E2F5, NCS1, KCTD15, PELI3, EIF2S3, PLLP, LRRC58, GJE1, TGFB2, LIMS1, SIX4, ZC3H12C, SYT14, C9orf72, NTNG1, ZBTB18, CYLD, CALU, HRNR, AEBP2, FAM76B, RNF38, RAD21, CCNG1, EDNRA, HAVCR2, PNN, PRSS22, FANK1, CCSER2, TLN2, CDK14, HIC2, MTFR2, PPP1R12B, HMGA2, DDX23, CENPO, ARID2, ERLIN1, ISL1, SH3BP5, NDRG4, TK2, MUC17, SEC24A, SNIP1, SPRED1, TRMT13, TRIM2, PCDH15, PPRC1, CDKN1A, PCGF3, SDCBP, AZIN1, MAP3K3, FOXO1, PURA, RP9, KCNJ9, DHFR, STAT4, SMOC2, CC2D1B, EPB41, SEC61A1, LETMD1, PRKAA2, CDH3, SLC12A1, ARID1B, PFN2, RB1, LFNG, YIPF5, EPHB2, ZNF236, TCF7L1, DNAH5, CTDSPL2, L3MBTL3, OXR1, DCAF10, PGR, DCBLD2, AGO1, VPS13D, MARCHF9, PTAR1, APLP2, FOXO3, MEIS2, MSR1, LCA5, NR2C2, PLP1, ZNF605, SKAP2, ZFC3H1, SIRT1, ABCA12, RASA1, PTEN, PBDC1, FUBP1, FKBP10, MAF, VDAC2, KLHL32, PPP1R1C, SEC16A, GPHRB, CSTF2T, NAXE, DNAJB14, DOCK4, AFF4, WT1, MCOLN3, DNTT, CHRNA7, HNRNPU, ARF6, SFMBT1, WNT3A, SDC2, FOXA1, TBC1D9, ESCO1, FBN3, TSPYL5, CSRNP3, TOMM22, CRK, HMGXB4, SPAST, DNAJA2, MANEA, BRCA1, ESRRG, ARR3, IFI44L, GTF2H1, PLEKHA8, IMPACT, GAL3ST4, MSL3, C19orf47, CD164, IMPA1, IDS, DDX5, NDNF, SSH2, TSC22D3, PRX, TFPI, SAMTOR, OTUD3, LYN, ARB2A, CNR1, CEP78, DUSP9, SMCHD1, STAMBP, ERBIN, MAP1B, TRAPPC8, REEP3, ZFP3, RIC8B, ARL13B, PAM, USP9Y, CCNB1, MSI2, FOXP2, PLPBP, HEG1, KCNJ12, TAF4, ARL6IP6, USP38, ZHX1, PWWP2A, DYRK4, TRIM44, CAMSAP2, PAIP2, GATA3, FRY, FPR3, NEIL2, TLCD5, COA5, TMEM178A, SUDS3, FGL2, KRTAP4-11, NDUFAF6, GPBP1, API5, RCHY1, CLDN16, FBXO43, ZNF133, PSMD1, FABP7, NKTR, TUT4, KLHDC10, SLC15A2, ZNF704, CNTNAP1, EMILIN3, RNF128, C22orf39, ARMC1, SCN3A, PTBP2, GPR107, CDC42EP3, LGR4, CCSER1, INSRR, TMEM106B, TXLNA, SPOCK3, MIPOL1, PLXND1, CYP2E1, AMOT, STMN1, XIAP, NECAP1, GAPVD1, MTMR6, ANXA4, SKIDA1, THBS1, RAB36, ACAD9, MDFIC, LEMD3, TMEM47, PDE7A, ILRUN, TTK, CREB5, ARGFX, ZNF143, KCNK2, CENPQ, C11orf87, JPT1, TSPAN6, PEA15, MYCBP2, ZMAT3, ITCH, WTAP, GABRG1, RAB28, SLC9C1, CA1, CCDC71, NACC2, PARP11, LGALSL, PTPN12, ACP1, CHRNA5, HBS1L, WDCP, RAP2B, HUNK, ZNF521, CHRFAM7A, KCTD4, MEPCE, ANKRD29, CFTR, UBE2G2, INSM2, ZNF695, PPM1G, NVL, CFL2, C3orf62, SLC16A7, ASF1A, ARMC8, SPTSSA, ZFP91, NIPSNAP2, ENPP4, ARHGAP32, TRMO, ASB3, CCDC34, MAGI3, BTBD1, BCL2L1, RDX, KCNA6, ARX, NFU1, EIF5AL1, CBLL1, SLC25A28, CAMTA1, B3GAT1, MAPKAP1, RFX3, MYOZ2, PTPN4, MAPDA, SMN1, C8orf44-SGK3, WDR33, FAM110C, SALL1, MMP13, HCFC2, CNTNAP3B, PSMD5, GAS1, COLGALT2, PALM2AKAP2, ZNF12, ARHGEF11, CUL4B, YWHAG, INTS6, NEUROD4, RGS7BP, CDKL4, EPHA4, DGKI, PNRC1, ATXN1, SPRY1, EXTL2, SLC1A1, PSMD12, DYNC1LI2, SAP30L, FOLR2, METTL25, DESI2, KCMF1, GOLM1, UBXN2B, DSCC1, ADAMTSL1, CAPRIN1, DDX47, BCAN, TMEM87A, HBEGF, ADGRF4, PXN, MLLT10, CXCL3, ZNF708, ETNK2, SOX5, ANP32A, BOLL, DNAL1, DIPK2B, FRS2, GK, ATP10D, WIPF1, ZNF566, SLFN5, BNC2, DCUN1D4, PDE3A, RIT1, DMGDH, CAPSL, SLC20A1, PGM5, MTF2, HYCC2, SLC26A7, MAPK1, GTF2H3, PACRG, MR1, CRACD, AKAP11, C8orf33, YKT6, ACVR1, TIMM9, ZDHHC2, EYA4, SYNM, TPK1, C8A, SNRPB2, CALB1, AGPAT3, RRS1, COX8C, ZEB2, REPS2, MMP16, PIP5K1A, RPL31, SLC38A10, TAF15, PIGW, NUP50, UBE2W, BRI3, DDX51, DAAM1, CST9L, ZNG1B, MIDEAS, CACNG2, LDAF1, PNPLA3, TRDN, EPB41L5, MACIR, MAPK3, TOM1L1, COL5A2, IL18BP, NCKAP5, QSER1, AK3, EFEMP2, SCN1A, GDF5, FXR1, PLA2G4C, SOX11, LTN1, CCDC150, RAD50, NFE2L2, COMMD10, RUBCNL, SCN2A, CD2AP, DCUN1D3, SH3TC2, SEMA6A, LAMC2, SFXN2, KIR3DL2, LRRC55, GCNT1, NREP, PSMA2, SERP1, PRDM15, AMD1, SEPHS1, FAM91A1, LIG4, H3-3B, ADCY3, RTN4, SRGAP3, MFSD11, TPRG1, PGAP4, PHC3, SSR3, MECP2, CSDE1, ZBTB17, LEKR1, CRACDL, KITLG, CHD1, FRMD6, MTMR10, SYNE3, RAB15, FBXO21, ECT2, BRWD1, NCALD, CD44, BTAF1, TMEM215, FAM221B, RICTOR, SLAIN2, HNRNPM, DAG1, ALKBH4, CCN2, KRTAP4-1, TJAP1, PEX2, PKN3, SEC14L2, IQCH, DIPK2A, NTF3, CYP2U1, SPPL3, HHIP, DHFR2, NSD3, DOCK10, MAPK1IP1L, NMNAT2, FMN1, NOS1, MS4A4A, C1QL1, RELN, STK4, SMAD2, OLFM1, STAM, CRIM1, NRCAM, SH3BGRL, VPS13A, STX16, CCDC88A, CBFA2T2, NFIA, QTMAN, SCCPDH, UPK1B, RPL13A, HEXB, CHL1, POM121, TMEFF1, GRM3, FBXO9, PCDH10, SMC1A, GSPT2, FKBP2, SYNDIG1L, RNF144B, CDK19, C1orf105, SLC1A4, NADK2, ATP6V0E1, ALKBH8, ADAMTS5, BTG2, ITGB8, RAB18

Column: oncotarget-06-19102-s003.xls-Table_S4-Unnamed_1
Caption: of differentially expressed genes (537 genes, 418 up-regulated and 119 down-regulated; Figure S3B and **Table S2**)
Genes (389): DNMT3A, ELMO2, CD96, PDGFA, IL2RA, ADRM1, HMGCS1, CCL3, KLHL14, MAGED4B, POLD2, SLC1A5, ACTB, TXN, NUP188, ALDOA, ADISSP, ADCY3, ERCC1, PBLD, C12orf42, RANGAP1, PFN1, GMPPB, DPP3, SND1, FDFT1, DPP9, IRF5, RRM2B, PKM, LCE1C, CD151, SYNGR2, RELL2, HSPB1, ATP6V0A1, AKT3, GM2A, TNFRSF18, RPS6KA1, SNX8, RPLP0, KEAP1, HOMER1, SIRT1, KLF4, ASCC1, CAMKK2, TARP, TALDO1, RRP7A, TPM3, PSME3, ZDHHC9, AARS1, PRKAR1B, COPE, ACTBL2, ABHD1, CCL3L3, CFL1, POTEM, MYC, RCN1, PLAC8, PDK4, BSG, GPSM1, YPEL2, HLA-DPA1, IL21R, ZNF92, ULK3, TAPT1, WARS1, IRF8, VEGFA, FOXO1, KLK1, ITGAX, DDIT3, CDKN1A, RAB8B, ELF4, DHCR7, GAPDH, PEA15, LCP1, MIOS, CLN6, FAM228A, CIITA, NKIRAS2, NDC80, CALHM6, CCND2, MANF, WDR46, CSRP1, SLC17A9, FUT4, RPN1, CHPF2, IARS1, IER5, E2F1, DGKZ, NAB2, PLEKHO2, E2F3, TMEM214, LAX1, XBP1, GPATCH2, METTL1, YIF1B, TGIF1, CDC6, WDR19, SRXN1, PTPN9, WDR1, PRDX1, PYCR1, GBGT1, LRP10, BCAR3, PHACTR1, TTC32, STIMATE, HLA-DRB1, SLC29A1, UXS1, SESN3, TTL, MAT2A, PARVB, ADPRM, MARCKSL1, ACTG1, GLA, EGR3, PLCB2, IPO13, PAIP2B, HLA-DRB5, KLHL32, ATF5, KLHL6, SLC43A3, ATP2A2, SHC1, ABAT, PHF3, ADGRL1, AK9, CBS, CRY2, NOP10, G6PD, EZH2, IMPDH1, CENPW, CRLF1, ENO1, MSN, SLC37A2, CFAP44, COBLL1, ZNF439, EFHB, ACTC1, TUBB, CRELD2, HYOU1, POGLUT3, RRAGD, MTHFD2, SLC39A14, ZCCHC12, TBCD, SLC7A5, PABPC4, EGR1, CD83, GIT1, SURF4, JAK3, VAMP4, MOV10, SFXN3, HLA-DQA2, HSPBP1, FBXO15, UBC, JPT1, USP5, STAT5B, ZNF827, LRRC37A3, BLVRA, UPF3A, PLEKHM1, HLA-DRB4, RB1CC1, ENTPD1, SLC35F2, PIP4K2B, PPP2R1A, CALR, SHOX, SLC43A1, PLXNA3, FERMT3, HLA-DRB3, CDK5R1, FUS, GLRA3, MTCL2, AGMAT, IRS2, SPINT1, DDIT4, MAT2B, SHKBP1, HSD3B7, TRMT1, IL40, SDF2L1, MLF2, PMAIP1, ZBTB7B, TUBD1, TP53I11, ARHGDIA, POU2AF1, MSL3, UBIAD1, PUF60, VCP, MACC1, DEMA1, CCDC86, MAN2C1, PSMC4, PHIP, DNAJB11, TRIB3, PLTP, IL12RB1, LSS, H1-3, HSPA5, YARS1, IFT57, EHD4, PDLIM7, NUCB1, CAP1, BTBD8, LRP8, ATF3, FLT1, EIF4A1, STXBP2, SH3BP5, KLHDC1, HMCES, MLEC, DIAPH1, HLA-DQB1, HMGB2, ALDOC, BYSL, HLA-DRA, POTEF, ARPC2, TRIM26, MVD, EGR2, IL2RB, MPZL1, SH2D1A, SERINC5, CCRL2, USP47, CLK1, SLC12A3, AKR1A1, PCK2, TARS1, TP53, XRRA1, CLK4, CDC14B, SIGLEC5, TLN1, RXRA, ZNF181, TPP1, SLC1A4, SAMD1, SH2D5, CCL4, RPL12, HDLBP, NDST1, BUB1, POTEE, GPI, DPH2, RPGR, TRAPPC1, SLC38A10, MSTO1, RHOD, CYP51A1, PDIA6, IDH2, LCE1A, COTL1, COL9A2, GPR137B, ARF3, MTHFD1L, PTPN6, TXN2, ERG28, AMIGO2, BZW2, PTPRJ, COA1, HLA-DQB2, CYP27B1, ACAP3, ZYX, ACTN4, IKBKE, LARP1, HMGA1, RAB20, SYNGR3, ABCC2, DNAJB5, BANF1, CHCHD10, LRRC25, ORMDL1, HLA-DOA, BOP1, PLEKHG2, ARHGAP18, KLRK1, FTSJ1, USP22, GOT1, HBP1, IL27RA, DUSP2, SLC9A1, CAPN1, ASTN2, CRIP3, DUSP4, RAVER1, PIK3AP1, CCDC121, STAT5A, HMGCR, ZC3H6, YBX3, CFAP36, SUSD1, TRMT2A, SPEM2, KNL1, PTGS1, SLC3A2, SLAMF7, NR4A3, DBN1, PRMT2IP, QRSL1, BATF3, FKBP2, GAB1, GIMAP1, PDIA3
